Paper: PMC6287350
Source: Rummagene, which extracts columns of genes from supplementary tables. Genes are given as human symbols even where the study used another organism, and not in the table's order.

Column: 12943_2018_918_MOESM1_ESM.xls-Results-SYMBOL
Caption: applied a loss-of-function screen with a lentiviral library of 2365 pLKO shRNA constructs (Fig. **1**)  pLKO human shRNA library and its validation. (XLS 1013 kb)
Genes (585): ARID5A, PRDM14, KMT2C, JARID2, NSD2, PHRF1, KMT5A, BRD3, PBRM1, SLF1, CBX4, RUNX1T1, ASXL2, SMYD3, SATL1, TRIM45, TP53BP1, MLLT10, HDAC9, NR6A1, CXXC4, ZKSCAN5, AICDA, SFMBT2, PHF3, KDM4A, KDM4D, TAF1, TSPYL2, UHRF1, RNF2, ZFP90, HSPBAP1, SP100, FXR1, MBD4, RAD21, SOX17, MBD3, RAD54L, KAT5, CBX3, NSUN7, PHF12, EP400, SBF2, HDAC4, ZNF250, REC8, UBR7, SOX18, RING1, KDM3A, SOX4, SOX30, TRIM66, NAP1L2, HMGB1, MIER1, ENY2, HDAC1, ARID3A, FXR2, AIRE, SP140, ING5, METTL22, NSUN3, MTF2, RNF38, KDM7A, PRDM2, ETFBKMT, APOBEC3H, TET1, TDRD6, SMYD1, SUPT6H, AEBP1, METTL4, INTS12, TET2, PHF11, SETD5, METTL17, NAP1L5, SYNC, APOBEC3A, KDM4B, PHC1, MYSM1, MED1, SOX3, ALKBH4, SOX13, RIOX1, KDM5A, SMN1, ARID4B, NAA10, ZSCAN22, PHF8, PRMT2, METTL23, SETD7, SOX8, ATF2, SOX11, SIRT2, NSUN6, CRB2, SND1, HDAC8, KDM3B, NSUN4, SETD2, NAT10, NAT14, NTMT1, DPF2, ARID1B, APOBEC3F, SMARCA2, ARID1A, PHF14, TRIM33, SMC1A, TDRKH, SETDB1, WDR5, CHD8, TRDMT1, CBX1, RAD21L1, AANAT, NAP1L1, PHF23, KDM6B, SUV39H2, PRMT5, ESCO2, MECOM, STAG2, RAD54B, KAT6B, METTL13, SUPT5H, TDRD1, JMJD6, NCOA2, PHF6, NCOA6, TBXAS1, LZTR1, MTA2, SETD3, HDAC6, TRERF1, TSPYL1, RAG2, MPHOSPH8, BRD2, PRDM8, HMGB3, BRD1, PCGF5, PRDM11, HIRA, NAA11, SETBP1, HR, MYB, BAHD1, RCBTB1, HDAC10, SET, PRDM5, NAA40, PYGO1, ALKBH8, PHF20L1, NSUN2, HDAC3, EHMT2, ATRX, KLF12, MIER2, APEX1, CBX2, APOBEC1, CHD7, NCOR2, NAGS, NAA60, ING1, ASF1A, BAZ2B, SIRT1, SMARCD2, KDM2B, SIRT7, L3MBTL3, HMG20A, MECP2, HDAC7, SMARCAL1, CBX6, TDRD12, PHF13, PLA2G4A, PRMT7, ID3, ASPNAT, SUV39H1, ZFP28, PRDM10, SOX9, METTL8, RNF141, CIITA, EPC1, ALKBH3, CHD2, KDM6A, METTL9, ATF7IP, MLLT6, JADE2, CREBBP, MBD1, MSL3, ZBTB41, JMJD8, CBX8, PHF7, ZSCAN26, JMJD4, FBH1, BPTF, DPF3, HMG20B, ASH1L, DDB1, PCGF3, KDM8, BRDT, TLE4, RNF34, ASXL3, PRMT9, TRIM24, PRDM6, ZIK1, SMNDC1, SETDB2, BRD8, TRIM28, EHMT1, STAG1, PRKDC, RNF4, MBD2, NFIX, FBXO11, SMARCA1, PRMT3, ING2, METTL5, ZFP64, KAT6A, SOX14, FBXL19, BRD9, SMYD4, SIRT3, NCOR1, SETD1B, ARID4A, PRMT8, CHD9, MORF4L2, ERCC8, SUPV3L1, SOX2, METTL21C, BAZ2A, TPPP2, FAM133B, KDM4C, POU3F3, TDRD9, HMGB4, CHRAC1, NAA20, KLF9, TFAM, TOX3, KDM5C, SOX12, KDM5B, RBBP6, SMYD5, BAZ1B, TMT1A, PHF10, STK31, HCFC1, NCOA3, UHRF2, KAT2A, EED, BAZ1A, CHAF1A, APOBEC3D, ZFX, BUD23, NAP1L4, HMGB2, NAT8, HDAC11, NCOA1, JMJD7, PHF19, ALKBH1, TOX, L3MBTL4, PRDM1, HAT1, NAA30, SOX1, AKAP1, BRD7, METTL16, MORF4L1, SIRT6, ID2, RNF111, METTL2B, WDHD1, TCF7, PRDM12, SIRT5, CXXC1, SAP30L, SIN3A, APOBEC3C, PCGF2, MTA3, APOBEC4, PML, SMARCAD1, LRRC59, DNMT3L, NAA50, PHF20, RNF17, HDAC2, CHD4, HNF4A, PDC, MBD3L2, CHD3, ANKRD17, TSPYL5, GNPNAT1, RAD54L2, PHC3, CHAF1B, NSUN5, ATM, SUPT4H1, CHORDC1, SMC3, TET3, LIN9, KMT2E, INO80, SIN3B, HIF1AN, TSPYL4, RB1, METTL18, ZNF208, KAT2B, DMAP1, SIRT4, PCGF1, CXXC5, SAT1, ATAD2, BMI1, SETD1A, SOX6, DNAJC2, ESCO1, TDRD3, ZMYND11, MBD6, CBX7, KMT5B, RBBP4, TMT1B, MBD3L1, ZNF394, GTF3C4, ASF1B, KDM5D, TAPBP, L3MBTL1, BRWD1, VPS72, ATF7IP2, NR2F2, RCBTB2, TRMT9B, KAT7, DNMT3B, TTF2, TDRD7, MTA1, WRAP53, ZNF239, SOX7, NAP1L3, TOX4, DNMT3A, WDR11, CHD1L, SCMH1, RWDD3, ALKBH7, ERCC6L2, SETD4, HLTF, METTL1, CTCF, NAT9, SP110, EP300, ZNF292, SCML2, CHD1, DAXX, PRDM15, ALKBH6, SAT2, RSF1, ARID3C, SUPT16H, SMARCD3, ID1, SMYD2, ZC3H11A, TCF7L1, TDRD5, SBF1, SMARCA5, BRD4, RNF20, UTY, DPF1, UBTF, PHF1, SFMBT1, G2E3, MBD5, TRIP11, SUZ12, PRMT6, PYGO2, CHD5, EEF1AKMT2, THAP11, PHF21B, CIC, NSD3, TTC28, KDM1B, HELLS, CECR2, LEF1, PHF2, CHD6, KAT8, TAF3, MSL1, EPC2, ZCWPW1, STAG3, CARM1, DOT1L, ARID2, EZH2, SHPRH, PRDM9, PCGF6, ARID5B, RNF40, KDM1A, SMARCA4, PHC2, DIO1, BRPF1, JADE1, SOX10, APOBEC3B, SOX15, NTMT2, PRDM4, MKRN1, ELP3, HBP1, METTL21A, ALKBH5, SMARCE1, ZNF3, ERCC6L, METTL6, SURF6, KBTBD4, ASXL1, RPGRIP1, SPOPL, BCDIN3D, BRWD3, ZBTB37, NES, EZH1, APOBEC3G, RAI1, PRDM16, CBX5, SSRP1, ZMYND8, PRDM13, APOBEC2, SOX21, APEX2, METTL15, TCF7L2, JADE3, BBX, PHF21A, HDAC5, KLHDC3, ALG13, SCAI, ING4, ZBTB22, VCPKMT, BRPF3, SOX5, MEIS1, SETMAR, ZBTB38, NSD1, RNF152, CDYL, EEF1AKMT1, MED12, CCDC9, RBBP7, DNMT1, ARID3B, KDM2A, CLOCK, ATR, SAP18, JMJD1C, MIER3, HEMK2, ALKBH2, NR1I3, L3MBTL2, SETD6, SMARCB1, TCF20, METTL3, MAEL, PRMT1, PHIP, KMT5C, ANKZF1, RIOX2, ING3

Column: 12943_2018_918_MOESM2_ESM.xlsx-Supp_table-total_reads
Caption: Accordingly, we applied a loss-of-function screen with a lentiviral library of **2**  Screening summary of normalized reads of shRNAs. (XLSX 379 kb)
Genes (584): RB1, SIRT4, NAA20, RNF111, SMYD4, SMARCA2, CRB2, NAT14, ASXL3, KDM4C, FAM133B, ZNF292, MBD6, SOX30, CXXC1, NAA50, EZH2, SMARCAL1, HDAC11, SLF1, KDM8, FBH1, BAZ1A, BRD7, ELP3, RCBTB2, METTL13, NCOA6, TSPYL2, TRDMT1, KDM2A, ZNF394, ATF7IP2, RNF20, BBX, CBX3, RNF2, POU3F3, CHD1L, PRDM2, PHF13, SETD4, RPGRIP1, NCOA2, CHD2, ALKBH1, SETD1A, VCPKMT, CXXC5, PYGO2, NR2F2, SAT2, MBD3L2, ZKSCAN5, RIOX1, NSUN4, SIRT3, PHF3, TDRD1, PRDM5, EEF1AKMT2, BRD9, UHRF1, KDM4B, PHC2, SIN3A, TAF1, TSPYL4, RAD54B, DPF2, FBXL19, MTA1, PRDM10, EED, NES, ALKBH4, MIER3, METTL6, KDM5D, KLHDC3, TDRD3, EPC2, DNMT1, ATF2, RAD54L2, DNMT3L, PHF1, PHF21B, SUPT6H, NCOR1, CHD1, PRMT5, CCDC9, ZBTB22, RNF38, RNF152, PHF21A, HMGB3, SMARCE1, KBTBD4, ZFP64, SUV39H2, FBXO11, SOX21, PRDM15, METTL9, SUPT4H1, SETD6, NSD3, PRDM14, BAZ2B, BAZ2A, PHF10, SETD3, RNF4, ANKZF1, RBBP4, KDM6A, SMC3, SOX9, ARID5A, ID1, AKAP1, ZC3H11A, JADE1, SOX13, SSRP1, PHF7, SMARCAD1, ZSCAN22, SMYD5, PHF12, BAZ1B, SOX2, ESCO2, EP300, TSPYL1, ERCC8, TDRD5, SMARCA1, RAD54L, NAA30, MEIS1, PCGF2, LIN9, AANAT, ARID4A, NAP1L2, EHMT1, TTC28, KAT5, JARID2, ING4, MBD4, PYGO1, CBX6, SMARCD3, KDM1B, RBBP6, ARID4B, APOBEC3F, SBF2, PHF20L1, UHRF2, ATRX, LZTR1, NAGS, APOBEC3A, WDR5, KDM3A, BRD3, HAT1, BRD1, MKRN1, CLOCK, HDAC5, REC8, NAA10, CHD9, TBXAS1, METTL18, PBRM1, NAP1L5, MORF4L1, MORF4L2, STAG1, BRD8, ZBTB38, SOX11, SMARCD2, PRDM16, TRIM66, METTL15, WDHD1, BRPF3, DDB1, RAI1, SYNC, TRMT9B, NAT8, APOBEC3C, CHAF1B, L3MBTL2, LRRC59, PRMT2, HDAC6, SOX15, APOBEC1, SOX12, CBX1, SAP30L, JADE3, TRIP11, PRMT8, HMG20B, RNF17, SPOPL, SUV39H1, TCF7L2, ZNF239, KAT6B, ESCO1, PHRF1, HBP1, CREBBP, CIC, PRKDC, TRERF1, CBX5, EZH1, JMJD7, TDRD12, MECP2, DNAJC2, SUPV3L1, UBR7, SETMAR, KDM4D, HSPBAP1, PCGF5, HDAC7, ZNF250, MAEL, SURF6, MBD3L1, SIRT6, CHD6, PHC3, PRDM4, THAP11, L3MBTL1, KDM5B, HDAC10, NAP1L3, PRDM1, SET, TTF2, L3MBTL3, PHF6, APOBEC4, NSD1, ATAD2, TMT1B, RSF1, G2E3, PRMT1, SUZ12, METTL1, KAT2A, MED1, NAP1L4, TDRD9, HDAC4, NR1I3, SCML2, METTL2B, SAT1, ZIK1, SOX6, TRIM45, KMT5A, ALKBH7, ASF1B, CHD7, AIRE, MBD1, HNF4A, METTL8, KMT2C, TLE4, BAHD1, ARID5B, NSD2, APOBEC2, BRD4, HMGB2, PRMT6, ATM, TAF3, NSUN2, TCF20, ALKBH6, MLLT10, CECR2, NR6A1, STAG3, AICDA, METTL23, SETD7, SOX8, HCFC1, RNF40, PHF19, KLF12, NSUN3, SATL1, ASF1A, STAG2, NSUN7, LEF1, APOBEC3G, SOX1, TFAM, ANKRD17, BPTF, HDAC1, SETD2, SHPRH, STK31, MBD3, HDAC2, PRDM11, PHF8, TCF7, ALKBH5, ZFX, EEF1AKMT1, SOX7, EHMT2, KDM6B, KLF9, ING5, ALKBH3, ASXL1, BRWD3, NTMT2, PHF14, RNF141, DPF3, SMN1, MTA3, KAT2B, SP110, PLA2G4A, SMYD1, NCOA3, MBD5, CXXC4, SMARCA4, PRMT7, EPC1, ALKBH2, TPPP2, WDR11, ARID1A, TDRD7, CBX8, METTL4, SP140, SCMH1, NAA60, JMJD6, APOBEC3B, SP100, GTF3C4, TRIM28, NSUN5, RUNX1T1, SETBP1, ZNF208, ASXL2, SETDB1, HMGB4, DPF1, ARID1B, TOX, SOX18, SIRT7, NTMT1, WRAP53, HELLS, NAT9, BCDIN3D, CTCF, ATR, CHD3, RIOX2, ZFP28, SOX5, TSPYL5, HDAC9, ERCC6L2, BUD23, DAXX, MBD2, KDM2B, SCAI, DMAP1, KDM1A, KDM4A, NAP1L1, PDC, L3MBTL4, SOX3, RAG2, ARID2, CHORDC1, BMI1, METTL17, ZMYND11, APEX2, DIO1, PHC1, TRIM33, TP53BP1, FXR2, PHF11, KMT5C, ATF7IP, KMT2E, RWDD3, ARID3A, HMGB1, MIER2, SETDB2, AEBP1, ZBTB41, NFIX, RAD21L1, SMARCB1, HEMK2, UBTF, KAT6A, SOX4, PRDM6, MYSM1, RING1, BRWD1, CHD5, NCOA1, METTL21A, SIRT5, NAA40, MED12, PHIP, PRMT9, METTL3, PCGF1, DOT1L, UTY, CBX4, ZFP90, DNMT3B, RAD21, BRDT, NAT10, CBX7, PHF23, TAPBP, METTL22, ASH1L, ZCWPW1, ARID3C, HDAC3, KDM7A, METTL21C, TET1, CHD8, BRD2, MTA2, METTL16, METTL5, MYB, PRDM8, PRDM12, DNMT3A, RBBP7, ZSCAN26, SIRT2, APEX1, SMYD2, PRDM13, CHD4, KMT5B, ALG13, SFMBT2, SAP18, GNPNAT1, VPS72, PCGF6, CBX2, PHF20, TDRD6, SMNDC1, CARM1, SBF1, SMARCA5, INTS12, ID2, ARID3B, EP400, HMG20A, ALKBH8, PML, SIRT1, HIF1AN, ID3, INO80, NAA11, SOX14, JADE2, ZBTB37, MSL3, SUPT5H, TOX3, SETD5, CDYL, CIITA, SMYD3, MIER1, ING2, HLTF, ETFBKMT, SOX10, HR, MTF2, SMC1A, TRIM24, SETD1B, TET3, FXR1, ERCC6L, KAT7, HDAC8, PHF2, CHRAC1, RCBTB1, NCOR2, HIRA, ASPNAT, PRDM9, JMJD4, MLLT6, ENY2, ZMYND8, MECOM, RNF34, ZNF3, KDM5A, APOBEC3H, KDM5C, ING3, SFMBT1, JMJD8, TCF7L1, TMT1A, BRPF1, TET2, SUPT16H, PCGF3, KAT8, MSL1, CHAF1A, SOX17, PRMT3, MPHOSPH8, APOBEC3D, TOX4, JMJD1C, ING1, TDRKH, NSUN6, SIN3B, KDM3B
